Paper: PMC11992624
Source: Rummagene, which extracts columns of genes from supplementary tables. Genes are given as human symbols even where the study used another organism, and not in the table's order.

Column: biol-2022-0913.nxml-Table_2-Genes
Genes (5): ESR1, MMP13, MMP3, NAT10, PINK1
